Paper: PMC4726464
Source: Rummagene, which extracts columns of genes from supplementary tables. Genes are given as human symbols even where the study used another organism, and not in the table's order.

Column: pone.0147727.s003.xlsx-Sheet1-Additional_file_1A_Comparative_transcriptional_profiling_of_highly_permissive_versus_poorly_permissive_microglia_after_mock_inoculation
Caption: the comparison of mock-inoculated microglia and 40 genes in the comparison of scrapie-inoculated microglia (**S1 File**)  Comparative transcriptional profiling of highly permissive versus poorly permissive microglia.(XLSX)  Click here for additional data file
Genes (54): CTSL, RPL18A, RPL9, DCN, SELENOP, RPLP0, RPL10, CCNG1, RPL30, NREP, APLP2, UCHL1, RARRES1, MMP14, RPS25, SQSTM1, LGMN, RPLP1, P4HB, TGFBI, CTSB, RPL13, SERPINH1, RPS18, RPS3, PTN, GPNMB, RPS28, CRLS1, RPL19, MT-ND2, RPL24, AP1S2, RPL23A, RPL13A, PSAT1, B2M, TXNDC5, FABP5, RPS26, RPS20, H2AZ1, RPS8, PDIA3, RPS5, RPL14, TM4SF1, RPL18, HTRA1, TUBA4A, RPL22L1, DPT, NPM1, PLSCR4

Column: pone.0147727.s003.xlsx-Sheet2-Additional_file_1B_Comparative_transcriptional_profiling_of_highly_permissive_versus_poorly_permissive_microglia_after_scrapie_inoculation
Genes (30): LGMN, VWA5A, ATP5F1A, DPT, TM4SF1, NREP, ITM2B, SELENOP, FSTL1, PLSCR4, MT-CYB, HSP90B1, PTN, RARRES1, RPL22L1, FABP5, GPNMB, PDIA3, PSAT1, CTSB, LMO4, MT-ND5, P4HB, APLP2, CTSL, SQSTM1, FN1, DCN, MMP14, TGFBI

Column: pone.0147727.s003.xlsx-Sheet3-Additional_file_1C_Comparative_transcriptional_profiling_of_highly_permissive_mock_versus_poorly_resistant_scrapie_microglia
Genes (47): RPL19, P4HB, RPLP0, RPL9, RPS28, SQSTM1, PLSCR4, RPL30, PTN, MMP14, S100A4, TM4SF1, ITM2B, HTRA1, PDIA3, TGFBI, RPS5, RPS8, MT-ND4, RPL13, B2M, GPNMB, DBI, RPS20, DPT, MMP2, RPL22L1, TMSB10, RPL23A, FTL, RPL13A, VWA5A, AP1S2, RPS18, APLP2, MT-ND2, FABP5, DCN, CTSB, SELENOP, CRLS1, SRSF3, RPL24, RPS3, RPL10, RARRES1, H2AZ1

Column: pone.0147727.s003.xlsx-Sheet4-Additional_file_1D_Comparative_transcriptional_profiling_of_highly_permissive_scrapie_versus_poorly_permissive_mock_microglia
Genes (29): LGMN, CTSL, RARRES1, PTN, ITM2B, CRLS1, NREP, CTSB, FABP5, TM4SF1, MT-ND5, P4HB, ATP5F1A, APLP2, TXNDC5, DCN, SELENOP, GPNMB, PDIA3, CCNG1, DPT, MMP14, TGFBI, PSAT1, RPS20, RPL22L1, SQSTM1, SERPINH1, PLSCR4

Column: pone.0147727.s005.xlsx-Amoeboid-S3_File_A_Presence_absence_of_rat_amoeboid_microglia_genes_in_ovine_microglia
Caption: RPKM average values were ≥1 [38]. IDs of genes analyzed are all listed in **S3 File**  Assessment of ovine microglia for the presence/absence of amoeboid and ramified microglia.(XLSX)  Click here for additional data file
Genes (39): SATB2, MEX3B, MBD1, DCTN6, SH3BGRL, SOX4, SOX11, STMN1, HS3ST5, PPP1R14C, YBX1, BZW1, SLA, NAP1L3, HMGB3, SNX6, CLDND1, ECT2, DYNC1H1, RAPH1, SNRNP200, CFL2, CCT8, CXCR4, DPYSL3, PRKAR2B, ZC2HC1A, SMARCA1, DCX, RUNX1T1, TNC, SDC3, UBE2D1, NIPSNAP3A, SYT16, MORN4, APPBP2, BEX4, CRMP1

Column: pone.0147727.s005.xlsx-Ramified-S3_File_B_Presence_absence_of_rat_ramiified_microglia_genes_in_ovine_microglia
Genes (38): HAPLN2, LGI4, CTDSPL, S1PR5, CAMK2B, SRPK3, DRC12, DNAH12, PLP1, FGF6, ERMN, ALDH3B1, ZDHHC1, CPNE9, HHATL, TNNC2, SGCA, ROBO3, SHROOM1, MBP, SLC5A11, MALL, CHN1, ZCCHC17, DNAI7, GNG13, GPATCH4, GPD1, EXTL1, TAF1C, AKR1E2, ITSN2, CCDC28A, MAG, F12, MOBP, AKAP8L, MOG
